Paper: PMC8523995
Gene lists read by software from the paper's tables and supplementary files (Rummagene). Names were converted to human gene symbols, whatever the organism studied; row order is not kept.

Column: fonc-11-720814.nxml--Proteins
Caption: in group II; and in group IV than in group III (P < 0.05, **Table 1**)  Comparison of cell fusion and erythroid differentiation-related proteins expression among different groups of human colorectal cancer tissuesI(49)GCM1Syncytin-1ASCT-2HBDHBZCD71GATA-1GATT-2
Genes (5): GCM1, TFRC, HBD, GATA1, HBZ
